Paper: PMC11669974
Gene lists read by software from the paper's tables and supplementary files (Rummagene). Names were converted to human gene symbols, whatever the organism studied; row order is not kept.

Column: WJC-16-689.nxml-Table_1-Gene
Genes (26): CASP1 CASP3 CASP7 CASP8 CASP9 CYBB LPAR6 MAP3K5 MAPK9 MLC1 NLRP1 NLRP3 ORAI1 P2RX3 P2RX4 P2RX5 P2RX6 P2RX7 P2RY1 P2RY11 P2RY12 P2RY13 P2RY14 P2RY6 PANX1 STIM1
